Gene lists read by software from the paper's tables and supplementary files (Rummagene). Names were converted to human gene symbols, whatever the organism studied; row order is not kept.

Genes (31): PAX5 PRDM1 HNF1B EBF1 CDKN2A IRF8 ETV6 FOXC1 SPIB KLHL6 FOXO1 SF3B1 IRF2BP2 MYC TBL1XR1 TCF3 BCOR MEF2B CCND3 BCL11A GNA13 PTEN ID3 IKZF3 MEF2C IRF4 BCL6 KLHL14 TP63 TP53 ZEB2
Column: HEM3-8-e70037-s001.xlsx-Gene_list-List_of_the_most_commonly_mutated_genes_B_cell_lymphoma_Supplemental_Figure_3C

Genes (39): BTG2 CD79B ETS1 KMT2D PAX5 FAS BCL2 CCND3 BCL6 TNFRSF14 H1-4 CTSS IKZF3 P2RY8 FOXO1 BTG1 EZH2 MEF2B SOCS1 B2M MEF2C TNFAIP3 CARD11 RERE SETD1B CXCR4 ARID5B CREBBP IRF8 STAT6 EBF1 HASPIN TP53 EP300 TRRAP CD79A BCL7A ARID1B ARID1A
Column: HEM3-8-e70037-s001.xlsx-Gene_list-Unnamed_1

Genes (35): B2M BCL6 MDM2 GNA13 PTEN H2BC12 IRF4 CD58 CREBBP BTG1 TP63 KLHL6 BCL2 ETS1 FOXO1 MEF2B H2AC6 H1-3 BTG2 FAS H2AC17 EZH2 H1-5 S1PR2 TNFRSF14 DTX1 MYC H1-2 TP53 CARD11 EP300 MYD88 MEF2C KMT2D SGK1
Column: HEM3-8-e70037-s001.xlsx-Gene_list-Unnamed_2

Genes (25): SGK1 BTG1 TNFAIP3 CD79A KMT2D CARD11 PRDM1 CCND3 ETS1 CREBBP MYC CD58 ABCB6 SPIB TP53 FOXO1 KLHL6 BTG2 BCL6 DTX1 MYD88 EP300 CDKN2A WEE1 B2M
Column: HEM3-8-e70037-s001.xlsx-Gene_list-Unnamed_3

Genes (25): VPS13B TP63 NOTCH2 BCL2 CD70 DTX1 KLHL21 CDC50A NOL9 CCND3 PRKCB FAS TNFAIP3 PDCD1LG2 ZEB2 TRIP12 ETS1 BCL10 TRRAP UBE2A CD274 B2M TP53 SPEN BCL6
Column: HEM3-8-e70037-s001.xlsx-Gene_list-Unnamed_4

Genes (6): TRIP12 C2 MDM2 UBE2A CDKN2A TP53
Column: HEM3-8-e70037-s001.xlsx-Gene_list-Unnamed_5

Genes (39): CD83 SOCS1 IL6 MPEG1 HLA-C LTB CD274 HVCN1 PTEN HLA-A MEF2C EP300 HLA-B CREBBP ARID1A CXCR4 IRF8 PPP1R9B ZC3H12A EZH2 B2M GNA13 MEF2B S1PR2 KLHL21 TOX HLA-DMB CIITA PDCD1LG2 RERE KMT2D REL NFKBIA BCL7A MTOR CD58 TNFRSF14 CD70 BCL2
Column: HEM3-8-e70037-s001.xlsx-Gene_list-Unnamed_6

Genes (29): PRKCB H1-5 NFKBIE SGK1 H1-2 SF3B1 CD58 RHOA CD79B REL CD79A MALT1 H2BC12 BRAF CD83 CARD11 ACTB TOX NFKBIA ETS1 KLHL6 STAT3 H1-4 H2AC6 LTB H2AC17 H1-3 C4A BCL10
Column: HEM3-8-e70037-s001.xlsx-Gene_list-Unnamed_7

Genes (35): HLA-A BCL2 MPEG1 PPP1R9B IL6 CDKN2A PRDM1 BTG2 ZC3H12A GRHPR HASPIN KLHL14 CD79A MYD88 PIM1 WEE1 MALT1 HNF1B HLA-C TOX BCL11A SETD1B BTG1 HLA-B SPIB PIM2 CHST2 FOXC1 CD58 ETV6 OSBPL10 ARID5B CD79B TBL1XR1 VMP1
Column: HEM3-8-e70037-s001.xlsx-Gene_list-Unnamed_8

Genes (6): NOTCH1 IRF4 ID3 PTEN IRF2BP2 BCOR
Column: HEM3-8-e70037-s001.xlsx-Gene_list-Unnamed_9

Genes (5): S1PR2 RHOA GNA13 P2RY8 BRAF
Column: HEM3-8-e70037-s001.xlsx-Gene_list-Unnamed_10

Genes (5): STAT3 PIM1 PIM2 STAT6 SOCS1
Column: HEM3-8-e70037-s001.xlsx-Gene_list-Unnamed_11

Genes (5): SGK1 SPEN NOTCH2 DTX1 NOTCH1
Column: HEM3-8-e70037-s001.xlsx-Gene_list-Unnamed_12

Genes (12): VPS13B VMP1 MTOR OSBPL10 GRHPR NOL9 HVCN1 RRAGC CHST2 CDC50A ATP6V1B2 ACTB
Column: HEM3-8-e70037-s001.xlsx-Gene_list-Unnamed_13

Paper: PMC11522827
